Gene lists read by software from the paper's tables and supplementary files (Rummagene). Names were converted to human gene symbols, whatever the organism studied; row order is not kept.

Genes (8): RPS19, RPS21, RPS17, RPS18, RPS16, RPS13, RPS15, RPS20
Column: ct4c01735_si_001.pdf-2-S11

Genes (6): RPS27, RPS24, RPS29, RPS26, RPS28, RPS25
Column: ct4c01735_si_001.pdf-3-S23

Paper: PMC12020360
